Paper: PMC10150489 (part 1 of 2)
Source: Rummagene, which extracts columns of genes from supplementary tables. Genes are given as human symbols even where the study used another organism, and not in the table's order.

Column: 40104_2023_864_MOESM14_ESM.xlsx-CLN8-OE_D0-D3-Gene_Name
Caption: down-regulated in CLN8OE cells compared to CLN8NC cells on d 3, respectively (Additional file **14**)  Additional file 14: Table S9. The list of DEGs related CLN8 over-expression and control cells
Genes (1608): SLC25A26, MOB2, SGPL1, FNIP2, ANXA6, SNX10, GZF1, SEC24D, MTO1, PLIN2, SKA3, CTTN, INTS3, MICALL2, PIK3C2A, NT5C2, GLYCTK, PELI3, ALS2, CDCA4, NELFA, APBB2, ELAC2, EPHA1, NOS2, PHC2, TRPS1, PLK3, BAG3, GABRG3, XKR6, AGPAT4, ANAPC7, TMPO, CACNA1H, SEMA6A, TK2, HMX3, NIPA2, PRRC2C, CNOT6, FHL3, CCAR1, PFDN1, TRMT5, EXOC6, LYN, BTAF1, NCOA3, PNPLA8, CAMSAP2, USP8, SASH1, POLR3H, SNX8, ACLY, RAD51C, DTX3L, DGKH, COL6A3, MAFF, UBE2Q2, RHOJ, HIPK2, IFT38, TENT5A, ARC, RXYLT1, FRMD1, RNF5, QKI, KLF12, RASGRF2, HEATR5B, CSNK2A2, GP5, RIPK3, CSF2RA, R3HDM1, GSN, SORBS1, MMP16, REXO5, CLTCL1, CDC42EP1, BDKRB1, TSKU, ATG16L2, TMEM161B, PNO1, TLE4, ATG7, DST, SH2B3, NKIRAS1, MIER2, GALNT11, TNFSF10, SIK2, PRELP, ARNT, UNG, TACC3, RGS9BP, GIN1, SPIRE1, STXBP6, SBNO1, AAK1, ADGRG6, NAT10, PSD3, MYOCD, PITPNB, HDAC7, NDUFS1, NSFL1C, DPYSL2, HMGA1, ABCC10, SYNE2, ZFAND2A, NPAT, CEBPG, RBFOX2, SCHIP1, DDR1, MAPKAPK3, GARNL3, INTS6L, NCOA6, SFMBT1, NEK7, ATXN3, SOX13, UBR5, NAA60, SLC2A10, GMPR2, NUDT4, LRRFIP2, CORO1C, ABAT, SRGAP2, CANT1, FLT4, UMODL1, GSE1, CYP24A1, ZBTB20, SLC7A6, RBM33, SGCD, CLRN1, PPP1R36, SLX9, ARHGEF17, IPO11, TG, NUDCD3, RBM12B, MAGI1, FECH, PLEK, GCK, ZBTB26, SPPL3, TBC1D14, SURF2, SLC9A5, ZHX3, SH3BP4, TCF12, CLIP1, CHD9, SH3PXD2A, TP53I11, PRP4K, HMOX1, RASSF8, GDNF, RGS9, KDM2B, COL4A5, CLK2, SLCO4A1, FN3K, KIAA0753, UPF2, STXBP3, TMEM186, ERCC6L2, ANAPC16, TBPL1, LRBA, IL17RD, RAB4A, SHC1, INO80D, TMEM120B, GAB3, PRICKLE4, ZBTB7B, MBNL3, TRMT10C, CABLES2, CLN5, SOWAHC, CELF3, WDR1, GOLIM4, CIDEA, SRSF5, MYO19, DOK4, RET, CNOT7, KIF23, TNS1, MIA2, EPC1, PANK1, TSLIG1, GPATCH2, RAB9B, ZBED1, MYO5A, HOXA2, SQSTM1, PDZRN3, TEX2, HAS2, SLC39A6, AGRN, ELF1, IDS, ULK1, NTN4, TNFRSF6B, GNB1, ATP23, MAP7D1, NKAPL, NUP35, MMD2, RGS17, ZBTB41, SMIM14, ECT2, ARNT2, FOXP1, NTM, ZNF335, RHOU, SLC26A11, ELOVL1, LRRC61, FCN2, CASZ1, MDFI, LHX2, LATS1, GGACT, ITGB4, RNF146, DENND2A, VSIG8, AR, FBXW11, GNB4, GLYR1, AARS1, ZNF365, AKAP6, HCN1, DAB2, MTHFD1L, MTMR4, KCNMB2, ATF2, ATP9B, WDR43, SESN2, SOX8, ZNF639, MPPE1, WTAP, PTPN2, RTN4, APPL1, PHF20, TRIB2, TMC3, FGFR2, PAQR7, PEX26, MGA, EXOC1, ACOT11, TUBD1, RIPK2, KANSL3, CLN8, TCAIM, FMNL2, RBMXL1, SENP5, TSC22D1, NCLN, ZMYND8, AKAP13, RMND5A, ANGEL2, GFOD2, INPP4A, MYH10, PTPN23, GATD1, XPOT, DNA2, GGPS1, IL22RA1, ESYT2, IAPP, RBBP6, CALCA, GNB1L, BCL2L11, FIP1L1, PTK7, PCK2, NMNAT3, HPS1, ASB5, MBD5, GIGYF2, DNAJA4, COL3A1, NEK1, CHCHD7, HOGA1, ING3, MTX3, TTBK2, NEMP1, PPP6R3, ING4, SETDB1, CDCP1, DENND2B, BRD3, CTNND1, MCF2, APBA1, ATP6V1G3, SLMAP, ZNF821, PPARG, FAM107B, EXOC5, CDC37L1, UBE2W, NCOA5, PPFIA1, POC5, MFSD6, SLF1, MMUT, PHTF2, NID2, VRK2, PDCD4, GINS2, C10orf88, YRDC, KLHL5, C2orf42, RALBP1, DOCK7, SMPD2, ZBTB46, STXBP5, PGK2, TXNRD1, TRPM7, MARK1, NBAS, UIMC1, LAMA2, MAPK8IP3, CCDC126, SERPINB6, TUFT1, PUM1, ELMO1, PRPS1L1, MASP2, FBXO41, ZDHHC16, DAZAP1, PCNX1, PKIA, EFNB2, FIBIN, VPS26C, MYO9A, SCNN1D, BCL9, ETV5, ANKH, TUBB1, NOL4L, NPM3, CHKA, EIF5, LARP4B, ZNF513, ALAS1, PRPF40A, PNRC2, HHAT, AIMP2, RAB25, NPAS2, MAML3, UMAD1, COQ8A, USPL1, VBP1, TAF7, CTDSPL, SPIN1, MED15, ANO5, PXN, TRAF6, PRR5L, ATG2A, RASSF5, RFK, TUB, PHLDA2, GLCCI1, FBLIM1, CBX7, PDGFB, NAV3, PRMT1, DEPDC5, CDKN1A, STX17, FLRT3, SNX13, TRAF7, DIAPH2, ETV1, MYO9B, CEP170, TNFRSF10B, NR4A2, ZHX2, LRRC17, THRB, HBP1, SUN1, SLC16A10, HCN2, MEF2A, GPR4, UNC13C, TSSC4, NICOL1, FAM219A, WWP1, PLEKHA1, PPP1R3B, CYP2R1, BPNT2, SLC36A4, MAP7D3, AMPD2, ERN1, CHST7, HESX1, ARFGEF3, ADAM33, PAQR5, MOSPD2, PFKFB4, RNMT, UNK, C9orf40, UBQLN1, TAOK3, SYDE2, IL2RA, NT5DC4, SPRED1, SPOPL, PDGFRA, DDX59, DOT1L, NOAZFP, PDE7A, ARHGAP21, DHRS7, SLC20A2, PARD6A, THRAP3, COL1A2, COX18, RELCH, VAMP7, SNX16, DPYSL3, PANX3, FUT8, BICD2, ACD, PTPRS, KTN1, PATZ1, ZMYND11, HOXB6, FBXL12, ST3GAL1, CDH13, ITGA2, NXN, CERCAM, KAT6B, KDM6A, FARP1, IKBKE, RNF220, TMEM98, GLDC, SMARCA1, LBR, TIAL1, INTS13, DNMT1, BCL2L1, ZMIZ1, ELP2, AKAP10, KRT13, ECHDC1, ZC2HC1A, COPB1, RBM25, TCOF1, KANK4, CTIF, NDUFAF6, S1PR1, LIF, MYCBP2, PTCH2, PTP4A3, TRIL, KLF15, ATP2C1, UNKL, CCNB3, UBN1, STARD4, NFKB2, SMYD4, WDR44, ASTE1, ERCC5, PDLIM7, DHX35, AMOT, PANK2, AOPEP, LUC7L3, EHMT1, TAPT1, RAB39B, ERC1, TTC14, GPR62, TPM1, SELENBP1, SEC24C, PSEN1, RNF24, ACBD5, PUS7, NCOA1, ZBTB24, PPP2R5D, ATXN7L1, TIFA, KIFC2, VCF1, BMPR2, PXYLP1, IP6K2, TET2, PTPRC, PRMT5, PRKG2, PTGS2, RASGEF1B, SMAD1, PDE12, FAM20C, GJC2, CSRP1, KRAS, SSH2, GSC, SLC4A7, NT5E, RIT1, ATF4, BIN3, DBN1, SERPINB2, ZBTB21, MACIR, PPP1R8, THSD4, HMGA2, CLCN3, WAPL, TSPAN14, CYTH1, FLI1, RNF34, ELAVL2, ZNF236, ADAMTS14, CCL20, KHDRBS2, CDKN2C, ITPRIP, THNSL1, ENPP4, PISD, NKRF, RAB41, MTSS1, HAUS3, GADD45G, SON, GABRR2, ELF2, FBXO33, NMRK1, YLPM1, DDX24, TBC1D7, PCBP2, EIF4A2, TRMT61B, KIF27, MAP3K9, PHF21A, RPAP3, JAK1, FBXO39, HELQ, TOGARAM1, ERG, JPT1, TP53BP2, SMAD9, WDR90, CDK8, FHDC1, COL12A1, KANK1, PARPBP, RALA, MAST3, ALDH18A1, TBL3, CD99L2, SERINC4, ID1, HEG1, TSLIG2, MANBAL, HSPA13, RAN, GFAP, FAABTP, DUSP5, QRICH1, CEP78, CAMKK1, NNT, PARD3, ASS1, ENOX2, GSK3A, CCDC25, EVI2A, ANKRD29, RASSF1, NFRKB, HSPB9, LYSET, PLPP7, CDIP1, SPTB, ARHGEF7, TSPAN3, NAV1, GTF2H2, SLC18A1, F8, PPFIBP1, HEXIM1, TLN2, CDC42BPB, DNAI1, TSHZ2, ACOX1, AKNA, MEST, EP400, CYP46A1, CDK13, RMI1, TMT1A, TTC1, ZMYM3, MTFR2, CAST, VMP1, TRIM9, FBXO34, SEC16A, TINAGL1, STARD3, SCAP, DCUN1D1, MTMR1, CABIN1, SDCBP, DMAP1, DDHD1, AEBP1, RTKN, MPL, ACOD1, MBNL2, RCC2, NHLRC2, TNS4, HIP1, ITGAV, SLC4A5, FAM114A2, NDEL1, PSAT1, BCLAF1, CCDC27, RAPGEF6, HOXC13, HEBP2, AZIN1, EEIG1, RAPGEF2, LNPK, ARVCF, CCNL2, RNF44, NFIA, GFOD1, MTNR1B, FAM13B, NHSL1, SPTBN2, USP47, TGFB2, ENAH, ANKLE2, CD47, BRCA2, SMAD5, POSTN, CELF6, BCAS3, WDR75, PRRX2, TULP3, RASD1, NHERF4, LDLRAD4, PAQR3, CRTC1, PICALM, ZFX, PPP1R12A, RFXANK, VPS13B, ENTPD4, SFPQ, JMJD7, OGT, USP54, FRMD4A, NLGN4Y, ERBIN, SLC7A1, ADORA2B, ETV4, SPSB1, EML1, ARL9, SEC23B, GET4, RNF215, YAP1, RBM12, FNDC3A, WWP2, WDFY3, ZNF142, CWH43, MBNL1, CDK12, OSGIN1, HOXC9, DNMBP, SLC7A3, NUFIP1, FZD3, DSE, MN1, FANCA, ZFYVE1, ZRANB1, MAP4K4, NFX1, OPA1, NADK, MGMT, SFT2D3, NTNG2, MLLT10, PIP5K1C, TLCD2, UBLCP1, DOCK11, EARS2, PTK2, ACSBG2, KANSL1L, CNBP, BZW2, APLP2, GYG1, DNAAF1, ARHGEF10L, AKAP12, ASNS, CBFA2T2, BCL7A, WASHC2C, AFAP1L1, TRIP12, ADCY7, KCTD5, RTEL1, PEX6, ZNF395, EZH1, RNPC3, ZFHX4, LIMK2, AMZ2, GRHL3, TUT4, DDX3X, CRISPLD2, PDP1, LRP4, RPS6KB1, SUSD6, TRIM47, CBLL1, SYNPO, ASAP3, ARHGAP17, HOXA11, ONECUT3, AKAP11, CCND2, TBC1D2B, MST1R, HSPH1, HDLBP, BMAL1, FANCC, INHBA, HMG20A, RAI14, TNFSF8, TSC22D4, ODR4, OLFML2B, CTSS, RGS19, OTUD7B, CARD10, RSRC2, ITGA7, COL23A1, SINHCAF, PRDM11, PLAT, PLA2G7, CX3CL1, RC3H1, DDX5, CCDC134, GALNT18, MRTFA, TNS3, VGLL4, PRKD3, ASAP1, NAB1, DRAM1, TSC22D2, BRD2, ARHGAP33, DYSF, SLC35B2, CDK18, ZNF143, MAP2K6, TNK2, SUSD4, FBXO32, TMEM200A, FHL5, LCLAT1, LARGE2, ATP2B4, HERC4, RCBTB2, NABP1, SLC8A1, FBF1, MMP23B, ADAMTS9, SCRIB, HPS5, UPK1B, RAB36, MAP4K3, DBNDD1, SH2D4B, XYLT2, ATP6V1C1, TNFSF15, MXI1, GIP, TEX264, ADAMTSL3, PTPRM, SLC39A9, BDNF, CMBL, GEM, GLT8D2, RPS6KA3, HBS1L, CBS, SLC68A1, PRR29, NOL12, HEY2, PLEKHG4, KMT2C, ALMS1, LEKR1, PPM1L, ACSL4, SYT4, ZNF703, PUF60, NEURL2, ANKFY1, MAN2A1, DDB2, CA13, NGF, CHD4, CD44, RADIL, GSG1, TPD52, NPPC, PASD1, SUCO, ANKS3, REPS1, PLAG1, LIMS2, PFKFB3, GLI2, TAF4B, MAP3K7, FLNB, HBEGF, INPP5B, MGME1, KPNA5, C2CD5, MAP7, SIN3A, SLC71A1, UBE2I, FERMT2, KDM3A, IFRD1, SENP6, PKNOX1, RDH10, FAM193B, PLSCR5, OSTN, ARMC8, DYNC1LI2, AKAP8, SBF2, MINDY4, PCDH8, TIPE1, PARN, THY1, USP34, HGF, PIGZ, ARMC7, CYFIP1, DLGAP2, HPS3, DAB2IP, ASB9, SYNGAP1, POLR2H, LPL, ARSG, MYOM1, SLC6A4, NUMB, CHTF8, SH2B1, NUDT7, MORN5, TGIF1, TMPRSS13, MFN2, TBL1XR1, MVB12B, SEC31A, USP37, RIOK3, HOMER1, BEND2, TANC1, SLC35D4, FGL2, COL1A1, NDFIP2, FST, COQ3, FAR1, PPM1A, GRB2, ZNF410, FAM13A, LRRN4, RPS6KA2, ZBTB25, ZC3H13, TRPC3, SLC7A11, CCL5, TOB2, LIMK1, TENT2, CLDND1, C6orf62, PTPRU, PDE5A, TBC1D1, ZNF362, WDR19, CFAP97, IARS2, ANTXR1, INSIG1, RASGRP1, IFNAR1, AP3M2, ZDHHC14, GNAO1, SLC1A4, CYRIA, RIOX2, GK2, LCT, ZFHX3, CRPPA, ZDHHC8, METTL25, JADE3, HNRNPA1, RBPJ, CFAP100, PCGF3, ARHGEF10, LRRC32, ZNF839, PLSCR1, PCDH9, TRAK2, BCAR1, DOK2, TRAK1, DCP2, SLX4, HDGFL2, LMBR1, ANKRD9, RUSC2, PTGR3, ARSJ, ZBTB35, TASOR, ZNF692, RNF8, MELK, DHX58, SESN3, COL5A1, HNRNPH1, LYPLA1, FBXO28, ABI2, OVCH1, SLTM, CHD1, SPG11, LMOD1, THOC2, OSBPL6, ANKRD27, PDE4D, ACTN1, BBOX1, MKRN3, SNX29, RBBP5, TNFRSF1B, MKI67, C20orf173, MTMR3, SNX4, NCOR2, FBXL18, VTCN1, PAPOLB, RAD1, RIPOR3, ULK4, AMH, RGP1, MED20, MPLKIP, USP1, CACNA1D, GRK6, CDK5RAP1, ANKS6, BCL6, WAC, EFHC2, MAPK15, AFF4, TNRC18, LYRM1, NIPAL3, EMG1, RNF175, ORMDL1, GTF3C5, LINGO1, SNCAIP, PUM3, P4HA2, LARP1, APC, HDX, AGBL5, CP, IFFO1, XIRP1, ALB, C7orf25, CSNK1G1, PSPC1, PJA2, MECR, PRPF3, RXRA, RIOK1, DLG1, CIB3, SASS6, TLK2, SDK1, CCDC6, ARL2, CENPU, AKTIP, HSD11B2, AFG2A, PPARD, MAP3K4, SYNCRIP, ORC4, CPNE8, TNFSF4, LRRK1, ITPR3, E2F7, ZDHHC3, CREM, XNDC1N, SLC38A2, PGPEP1, MYL12A, QTMAN, TRAF3, DNAH9, NANOS1, AHCTF1, ARHGAP12, YWHAB, DOCK10, SPTAN1, TXNDC12, IKBKB, BNC1, RNF19B, UBAP2L, LPAR1, CCDC88A, TENT5B, RBL1, DHDDS, AFDN, GHSR, RALGAPA2, KCTD16, IL6, TEAD1, CCDC92, DUSP8, SGMS2, PLXNB2, MARK3, HEATR3, GAS2L3, PITX3, PDE7B, HOXC8, SAMD11, ANKRD28, IQSEC1, OTUD4, SSH1, TRIO, MPG, LEMD3, NASP, TCF7L2, HTR4, PAXBP1, EZH2, SIRPA, TRIM65, HDAC4, NUP58, ARID1B, GAPVD1, CHD7, CCNT2, PRPH, AEN, RPS6KA1, RAB11FIP5, PDLIM3, DUSP4, NFYC, ADAMTSL1, PDLIM5, SMURF2, MEF2D, CCDC186, FHOD3, PRLHR, GLI3, PDE9A, PRKCA, MOV10, PRDM10, RHBG, THUMPD1, BAG1, PTPN12, PUM2, UBXN10, BTBD10, MYEF2, CLIC4, FN3KRP, KMT2E, GRHL2, SENP7, SLC67A1, KIAA0408, HES4, ADAMTS1, SLC25A25, ABTB2, TNFAIP1, FUBP1, EIF2AK2, KCNJ12, BLTP1, IRS2, FBXW5, TTC13, EXTL1, PTGFRN, HAUS8, MYO1C, HNRNPDL, PALM2AKAP2, AGGF1, KATNBL1, ARL16, AP5Z1, PHF3, EGLN1, DBNL, FOXM1, ATP2B1, EFR3A, ZNF385A, SEPTIN9, ALG12, CR2, CPAMD8, EGFLAM, RB1CC1, TFPI, ZBTB44, PDE4C, AMIGO3, PRRC2B, ISYNA1, TES, HMBOX1, TACC1, TM7SF3, NHEJ1, ADCK1, EPC2, B3GNT9, SIAH1, MIDEAS, SYNE3, ABR, ACSBG1, PCDH10, CHIC1, GTF2E2, SERTAD4, KLF7, EBF2, NEK8, LRRC57, SERPINH1, LIG1, AMD1, POLE2, CARHSP1, WASHC4, WEE1, USP49, CDC45, PIGT, MTIF2, PWWP2B, SBNO2, TRAIP, ABCA5, PHF20L1, SLC2A8, USP9Y, EBF1, CDV3, NSUN3, SH3D19, TTLL5, CDK17, STARD13, EPB41L2, TMEM168, SLC26A5, SAFB2, SREK1, TTC12, CKAP5, DNAJB4, HELZ2, IL12B, IDH1, SHROOM2, TSPAN4, KMT2A, ARG2, TRIM45, TPM4, KIF2A, OGFR, UHRF1, GRAMD1B, BACH1, DVL2, GTF2B, NCF4, FRMD6, RAP1GDS1, UBTF, SIRT4, MTRF1L, SRSF6, VPS29, RNF216, SPAG6, CELF1, MAPK9, UCN, IARS1, CFAP126, PLS3, ATXN2, DUSP7, KANSL1, NLN, FN1, ATG12, KLHL20, PRICKLE1, CDKN1B, NCAPH2, MPZL2, E2F5, SCRN2, MYB, PPP2R3B, CCDC14, APCDD1L, TANC2, PPM1J, CSTA, KLF6, HEPH, C19orf12, GARRE1, NR4A3, PLEKHF1, EIF4G3, TCEA2, SLC30A1, UBR1, HYCC1, MAP4, TEAD3, SETD6, SMARCD3, PRR16, USP16, ZMYM4, CDC42EP3, SEPTIN6, SDK2, BIRC6, DTNB, LIMS1, NFIC, TNFAIP3, STC2, USP3, CLASP2, EDC4, ARPC5L, MXD4, LPGAT1, LOXL3, RGMA, EIF2AK3, GPR153, RBFA, GPAT3, SLC25A38, FBXO31, GOLGB1, DUS3L, YPEL2, MTDH, RGL4, PPP4R1, TOR1AIP1, ETFA, CDA, TRABD, ATF1, NOL6, EGR4, MAGI2, JADE1, CAPN15, BMPR1A, CDC42EP4, RHOT2, ACACA, PLA2G4A, ANGPTL2, XG, ANKRD10, HIPK1, MTHFD2, AREL1, PPP2R3A, MCRIP2, ADAM8, CDH17, PDE4B, KLHL15, C6orf58, MOBP, TLE1, PTPN1, ZC3H12D, TENM2, PIK3CA, TXNRD2, LDHD, TAB2, SEPHS1, TCF3, USP42, STAT3, SETD2, SOX5, GJC3, BMP2, HYCC2, TMEM63C, METTL18, B3GNT2, DGCR8, FRS3, USP45, USO1, NFYA, PER2, ASXL2, NIN, URB1, HACE1, ETV6, TIRAP, GADD45B, CTBP1, LZTS3, CTBP2, SPSB3, STAU1, KIF1B, PARP6, ZNF644, PBRM1, CHERP, TRANK1, SEPTIN11, UBE2D3, CAB39L, CCNT1, IAH1, PCSK6, SCMH1

Column: 40104_2023_864_MOESM14_ESM.xlsx-CLN8-NC_D0-D3-Gene_Name
Caption: down-regulated in CLN8OE cells compared to CLN8NC cells on d 3, respectively (Additional file **14**)  Additional file 14: Table S9. The list of DEGs related CLN8 over-expression and control cells
Genes (789): ZNF827, IL33R, ASB9, DCBLD2, PLAG1, RBBP5, FNDC3A, SHC1, RAB8B, HBP1, PDCD4, CFAP91, ALG12, C12orf57, LRRC1, HEATR5B, ST14, EEIG1, CTCF, PLCB4, BACH1, FBXO38, ATOSA, PIGP, CNNM2, IL18BP, RFT1, ANKIB1, GIGYF2, ANKRD1, ACOT9, PDE5A, ANKRD46, ARHGEF18, PER2, ADAMTS7, SCML2, PDZRN3, STIM1, RBM10, TSC22D1, CELF2, EHMT1, MTRF1, VAV2, CTSB, HMBOX1, AHCTF1, CEP85, UBTF, RASGRF2, MSANTD2, UBE2E1, NOD1, NRDE2, FAM168A, PRMT1, HDAC4, SHPRH, ROBO3, ST6GALNAC4, PPP4R1, AARS2, TRDMT1, PDLIM5, LRP6, SOX5, IRF5, VPS13B, KDM3A, ATM, CTIF, PBX1, VAPA, EVA1A, CLCN5, TRPS1, PITPNM2, SMAD4, TMEM39A, ARHGEF12, DLG2, CACNA1C, SPTBN5, HGF, MAP7, TLK1, FOXP4, YWHAB, DENND2C, NEDD4, NNT, COL6A3, TMEM161B, IGF2BP3, PIBF1, TMEM94, TIPARP, IKZF1, GPR161, BST1, AP1G1, FNIP1, TLK2, RTKN, YAP1, INO80C, RPS6KA1, ZC2HC1A, CHD9, DAB2, HAUS8, EVI5, FOXM1, CDK19, ACACA, UBQLN1, MYLK, NFIA, KLC2, GTF2I, SLC41A2, KRT75, MYH9, P4HA2, DNAJB5, MAP4K3, PBX3, DAB2IP, KCTD20, PURA, CPEB3, TPR, SH3BGRL, DNAAF8, HIBCH, OLFM1, CCDC73, TTBK1, TENT5A, TIAM1, TESK2, KIFBP, UBE2Q2, MIER3, MBD5, TBC1D8, ATP13A3, SLC44A5, VCF1, NUFIP2, MID1, OTUD7B, ATXN2, HEMK1, CEP63, KCNMA1, FANCC, PRSS23, HELZ, FAR1, GALM, MDK, CLSTN1, SFXN2, KANK1, CATSPER4, ERCC6, RALA, TLE4, CHKA, CEP128, CHADL, HYCC1, CDK11B, VEZT, DCX, VTCN1, OGFRL1, SLC35F5, TGIF2, ZNF606, FYN, FHL3, KIAA0930, EIF4ENIF1, STXBP5, SPATS2L, LPGAT1, SBNO2, SKIL, ABHD18, HERC2, MYH10, KANSL1L, ABI2, SARDH, DHRS3, SACK1B, KIAA1210, ATXN7L1, SRGAP2, CEP170B, NFRKB, HIC1, ZRANB3, ACSF2, MCM3AP, UBE4B, IP6K2, LPIN2, NCOR2, NAV3, FNIP2, MAPT, TPRA1, MAP7D3, MARK1, BLTP1, BASP1, FGFR3, WWC3, PPP3CB, KMT2C, CLIP1, CTSA, ISM1, BCLAF1, FIRRM, ARFIP1, POLA1, TLL1, VGLL4, CYRIB, CDC42BPB, C1GALT1, DAAM1, SEPTIN5, SMARCD2, RNF111, TBP, ANKMY1, B3GNT2, EYA3, RBM33, UBE3B, RALGPS1, SLC38A3, PDE3A, ECM2, MLEC, SIPA1L1, RAPGEF2, ERICH3, DCDC2, FRMD6, EML4, TRIT1, POU2F1, TUBG1, MIDEAS, ANK2, AHNAK2, SRC, NUP98, LEKR1, MAGI1, CFAP119, CTNND1, PDCD10, ECHDC1, KIF18A, ALK, PTBP3, TBC1D14, SACS, HYLS1, LARP1B, TFPI, REPS1, HNRNPK, ZFHX3, PRKG1, OSGIN1, MAP7D1, EP400, THAP4, PTHLH, WASHC2C, TRERF1, PI4K2B, EXTL3, CLCN3, KIAA1549, RNF175, SVIL, TULP4, PIK3CB, FHL5, BLOC1S3, NAALADL2, TBL1X, DEPDC5, CNOT12, MACO1, PLEKHG4, ZC3H7A, NHERF2, AARS1, CASKIN1, PPP2R5D, TOR1AIP2, RPUSD1, PCM1, C10orf71, C5orf24, MBNL3, FTSJ1, OBSCN, MATR3, MGME1, HNRNPH1, SLC24A2, HSPG2, FRY, HNRNPA1, ZHX3, TPM1, ST3GAL5, XAF1, CLK2, TRPC6, CCNI2, JADE1, CLOCK, RBM43, SLC35A3, BPTF, CSRNP1, PUM1, NUMA1, SGCE, SHLD2, PDP1, BIRC6, TOPBP1, PDPN, UBE2H, TCAIM, DDR1, NLGN1, PLEKHF2, KLHDC8B, CMPK1, SFMBT1, SGCB, CEP250, FAM222B, LLGL2, SPAG9, MFSD11, PER3, ITGA8, VPS37C, SYNCRIP, ANKLE2, ZNF598, SMAD6, RABGAP1L, ZNF821, COL12A1, APCDD1L, CYFIP2, PTAFR, USPL1, PDP2, TRIM41, CAMK2G, ANKRA2, PRR18, ZNF438, SLX9, TRIM33, BAZ2B, NXPE3, PDGFRA, TOP3A, PTBP2, GABRG3, SH3D19, GPAM, LCOR, MTIF2, NPR3, BFAR, PTPRD, PRDM10, KRT23, EPHA3, ZBTB18, UHRF2, ITGA3, EBF1, CSNK1G1, ZNF423, MYO1D, FAXC, TPD52, GATAD2A, TMEM67, LRATD2, APBA1, CFL2, LMO1, FHL1, SPPL3, FN1, TNFRSF6B, LNPEP, NFYC, PLEKHD1, AFDN, DCHS2, FBXO30, CLCNKB, GFRA1, UBR5, CCN5, TMEM63C, UBAP2L, GSE1, YPEL2, WWP1, PPFIBP1, THOC5, CCM2, ARSJ, MYBL1, SH3BP2, IKZF2, ZNF521, MBNL1, MAP2K4, SLIT3, MYCBP2, ADAMTSL2, PRSS35, DST, LRRK1, RIPOR3, VGLL3, TENM3, PTX3, GAS7, RNF6, LUC7L, ZDBF2, PIK3R3, MED15, FPGS, RIN2, SASH1, ADGRL3, ZNF362, GNAI1, TJP2, DOCK11, ITPKA, PGAP1, SS18, HMG20A, RRM2B, MSANTD4, TIAM2, PCNX1, RRP1B, PAFAH1B1, ZNF185, WDR17, ARHGAP33, CGRRF1, PAK2, PLAGL2, DIO2, CHCHD7, TOR2A, JAK2, ELMOD3, CLDN23, ADAM12, RUFY3, RAB6A, TTC7A, FRMD4B, C2CD3, GUF1, UTRN, CROCC, PDGFB, PRRC2B, SLMAP, USP42, ZMIZ1, GOLGA4, PRPF3, IL13RA2, BRD1, KCTD1, SENP7, SLC25A13, COL4A6, CD44, NCOA6, ASPNAT, RBMXL1, PLS3, SNX8, NYX, TRAPPC8, ARNT, PLA2G4B, GNE, PATJ, ERBIN, SESN3, KRT7, CTBP1, MFSD6, NPAS3, SHROOM2, DENND1A, ATE1, TECPR1, CDK14, HEG1, POMT1, STK38, CKAP5, OSR2, CDCA7, ZNF469, PHF20, RERE, BCL7A, FRS3, ZFX, ADNP2, IL31RA, RESF1, TFCP2, DCUN1D4, PALM2AKAP2, PLEKHA5, ADAMTSL1, AKAP12, FGFR2, MYO1B, GATAD2B, ADAMTSL3, ABI3BP, EVI5L, LHX8, FLT4, YEATS2, CCDC157, FAM135A, DHX30, RNF8, CDC42EP3, CCSER2, NMRK1, L3MBTL3, IL1RAP, PMFBP1, CSRP2, SH3PXD2A, VASN, HHLA2, SYNE3, PTGFR, CABLES1, GAB3, SETD5, CD151, ANKRD29, CDC42EP4, B3GALNT1, HCFC2, ANKRD44, FAM171B, SLC6A14, SPAG6, USP44, TMEM71, NEDD1, UBN1, LYST, AP2M1, CEP83, NINL, ZDHHC5, MAST4, PARP11, NFYB, CP, ZNF644, HNRNPA3, HMGB1, GPSM2, SLC9A8, MYEF2, EIPR1, SYNRG, FANCA, AGTR2, LARGE2, TCF7, CCDC88A, PTCH1, NONO, TIGAR, ITFG2, TUBD1, ATF7, GNAO1, MAML3, PITX1, LMTK2, DHX15, STARD13, GPATCH2L, CAST, WDSUB1, SOCS6, POLK, AMBRA1, CSRP1, SAMD11, PKIA, RUNX1, SLC43A3, SLC2A12, GDE1, EGFR, INPP4A, SECISBP2L, RBFOX2, PRKCD, PDLIM3, MALT1, GAN, ARHGEF10, TMEM63A, HIVEP1, TMEM68, KATNIP, ZMYND11, GGPS1, STIM2, MTF1, CDC42EP2, ARHGAP29, SUSD6, ZFPM1, FAM149B1, HAPSTR1, KDM4C, ACVR1C, EPS15, KHDRBS1, CSNK1G2, RASGRP3, PPP2R5E, EPN2, ACLY, GRIN2A, PPP2R3B, CDIP1, ACKR3, MITF, ATXN7, DYRK3, CYBC1, TNKS, SMAD5, SLC25A42, NCKAP1, PSD3, CNR2, ZNF302, LIMS1, HEATR5A, NEMP1, ZPLD1, ACTG2, WRAP53, TNRC6A, HOXA3, SMAD9, GJC2, PDE4D, KLHL20, THRB, MIA3, ESYT2, MICU3, DYSF, BAK1, TRPM2, PARP6, SPATA7, ZNF541, CREB3L1, ECT2, RFTN2, PDLIM7, ZFYVE16, CELSR3, RNF217, LRRC57, TET1, TMCC1, ZC3H12D, COL8A1, CD2AP, C20orf173, MBD4, SPATA6, PEAK1, IQSEC1, LIMS2, CACNA2D1, GLI2, BIVM, ACSS2, BRD9, SELENBP1, TNPO1, TANC2, CDH13, SMARCA2, TSPAN17, MIMS1, PRKACB, GAB1, CLASP2, DOP1B, CRYBA1, SGCG, CELF1, SCUBE1, BDP1, OSBPL1A, FBXL8, BCL9, ING3, LYN, G2E3, PDGFA, AOAH, PRRG1, RNF146, ADARB1, HOXB3, ARFGEF3, DNAL1, ETV6, CEP95, DENND2A, AP3S2, BEND3, OSBPL6, COL4A1, SLC25A51, AP1S2, MTMR1, MAP4K4, MBNL2, ETFDH, SEMA3D, GARNL3, SUN1, C5, DDB2, CCNE2, E2F7, AKAP11, KLF12, HMMR
